Gene lists read by software from the paper's tables and supplementary files (Rummagene). Names were converted to human gene symbols, whatever the organism studied; row order is not kept.

Genes (5): PPIA MRC1 MBP IL10 GFAP
Column: main.nxml-Table_1-Target

Paper: PMC12355505
